Paper: PMC8356277
Source: Rummagene, which extracts columns of genes from supplementary tables. Genes are given as human symbols even where the study used another organism, and not in the table's order.

Column: CL2-17-e1161.nxml--
Caption: S26S25S24S23S22S21S20S19S18S17S16S15S14S13S12S11S10S9S8S7S6S5S4S3S2S1
Genes (14): PSMD1, RPS13, RPS15, RPS16, RPS17, RPS18, RPS19, RPS20, RPS21, RPS23, RPS24, RPS25, RPS26, RPS5
